Paper: PMC9256999
Source: Rummagene, which extracts columns of genes from supplementary tables. Genes are given as human symbols even where the study used another organism, and not in the table's order.

Column: fimmu-13-900119.nxml--Gene
Caption: the lymph node tissue and peripheral blood was adopted. No special targets were found (**Table 1**)  Summary of gene mutations concluded from NGS analysisARID1AARID2DNMT3AFANCAGALNT12HIST1H2BDIKZF1KITLRP1BNF1NOTCH3PDGFRARB1ROS1TERTTP53
Genes (16): ARID1A, ARID2, DNMT3A, FANCA, GALNT12, H2BC5, IKZF1, KIT, LRP1B, NF1, NOTCH3, PDGFRA, RB1, ROS1, TERT, TP53
